Paper: PMC13782215
Gene lists read by software from the paper's tables and supplementary files (Rummagene). Names were converted to human gene symbols, whatever the organism studied; row order is not kept.

Column: Table2.docx-0-Gene
Genes (11): ABCC4, ATRX, CDK12, CTNNB1, EGFR, FGFR1, FGFR4, PIK3CA, PRKDC, RBM10, STAG2

Column: Table2.docx-1-Gene
Genes (6): BLM, CTNNB1, EGFR, EPCAM, FGFR1, MET

Column: Table2.docx-2-Gene
Genes (11): APC, BRAF, CDKN2A, CTNNB1, EGFR, KRAS, MTOR, MUTYH, MYC, PIK3CA, YES1
